Paper: PMC11890388
Gene lists read by software from the paper's tables and supplementary files (Rummagene). Names were converted to human gene symbols, whatever the organism studied; row order is not kept.

Column: 12672_2025_2042_MOESM1_ESM.csv--MAP1LC3B
Genes (39): ATG12, ATG5, ATG9A, CSNK2A1, CSNK2A2, CSNK2B, FUNDC1, MAP1LC3A, MFN1, MFN2, MTERF3, OPTN, PEDS1-UBE2V1, PGAM5, PINK1, PRKN, RPS27A, SQSTM1, SRC, TBK1, TOMM20, TOMM22, TOMM40, TOMM5, TOMM6, TOMM7, TOMM70, UBA52, UBB, UBC, UBE2D2, UBE2D3, UBE2L3, UBE2N, UBE2V1, ULK1, VDAC1, VDAC2, VDAC3
